Paper: PMC9617877 (part 5 of 5)
Gene lists read by software from the paper's tables and supplementary files (Rummagene). Names were converted to human gene symbols, whatever the organism studied; row order is not kept.

Column: 41467_2022_34179_MOESM7_ESM.xlsx-Supplementary_Fig_3a-Unnamed_9
Genes (696): ABCD2, ABHD17A, ABHD17B, ABHD5, ACTBL2, ACVR2A, ADAMTS4, ADAT3, ADI1, ADM, ADRB1, ADRB2, AFG2B, AGBL3, AGER, AHR, AJM1, ALKBH5, AMH, ANGPTL1, ANKHD1, ANKRD10, ANKRD30B, ANKRD37, ANXA2R, APOBR, AQP10, AQP3, AREG, ARGLU1, ARHGAP33, ARL14, ARL4C, ARL4D, ARL6IP1, ARMC5, ARRDC3, ARRDC4, ASGR1, ATF3, ATF5, ATOH1, ATOH7, ATP1B1, ATP6V0B, ATP6V0C, ATP6V1G2, AUNIP, AXIN2, B3GNT2, BACC1, BACH1, BAIAP2L2, BBC3, BCL2L11, BCL6, BEX2, BIK, BRD2, BRD4, BRMS1L, BTG1, BTG2, C10orf95, C11orf96, C12orf57, C17orf58, C1QL4, C1orf174, C22orf39, C3orf52, C8orf88, CADM2, CALML6, CAMK2N1, CATSPERQ, CCDC160, CCDC71L, CCDC85B, CCDC88C, CCN2, CCNA1, CCNB2, CCNG2, CCNJ, CCNT1, CCNT2, CCSAP, CDH23, CDH24, CDK5R1, CDKN1C, CDKN2D, CEBPA, CEBPB, CEBPD, CEBPG, CENPC, CEP295NL, CHRNA5, CHST7, CIMAP1B, CIMIP2A, CITED2, CITED4, CLDN12, CLDN23, CLDN4, CLDN6, CLDND2, CLK1, CLP1, CNBD2, CNFN, CNTF, CNTNAP3C, COL1A1, COL3A1, COMMD3, CPEB2, CRKL, CSAG2, CSF3, CSKMT, CSNK1E, CSRNP1, CT45A10, CTR9, CWF19L2, CXCL2, CXCL3, CYP1B1, CYP51A1, DBR1, DCLK2, DCUN1D3, DDIT4, DDX39B, DDX47, DEDD2, DEPP1, DGAT1, DGCR8, DIPK2A, DLG2, DLGAP3, DLL1, DLL4, DLX2, DLX3, DMRT1, DMRTA1, DNAJB4, DNAJC25, DNLZ, DR1, DUSP1, DYRK1A, EFNA1, EFNA3, EFNB1, EGLN1, EGLN3, EGR1, EID3, ELFN1, ELL2, ELL3, ELOVL3, EN2, EPAS1, EPB41L5, EPOP, ERICH6, EVX2, FABP5, FAM171B, FAM234B, FAM43A, FASTKD5, FBXL22, FBXL3, FBXL6, FBXO33, FEM1C, FGF22, FGF23, FGF5, FNBP1L, FOS, FOSB, FOXC1, FOXD1, FOXF1, FOXF2, FOXG1, FOXO6, FRG2, FRG2B, FRG2C, FSBP, FSCN1, FSCN3, FTH1, FTL, FUNDC2, FZD4, FZD7, G0S2, GADD45B, GAL, GAS1, GAS6, GATA2, GATA3, GATA6, GDF5, GDF9, GEM, GET4, GLRX, GMNN, GNA13, GNAI1, GNPDA2, GPCPD1, GPER1, GPR3, GPR37, GRHL1, GRPEL2, GXYLT1, H1-10, H2AC25, H2AP, H2AX, H2AZ1, H2BC21, H2BC9, H3-3A, H3C10, H3C8, H4C11, H4C12, H4C3, HAP1, HAPSTR1, HAUS3, HCN2, HCST, HDIP1, HERC3, HES2, HES6, HEXIM1, HEY1, HHEX, HIC2, HIPK3, HMGN5, HMOX1, HNRNPA0, HOXA10, HOXA11, HOXA4, HOXA5, HOXA9, HOXB5, HOXB6, HOXB7, HOXC10, HOXC13, HOXC4, HOXC5, HOXC8, HOXC9, HOXD1, HOXD13, HOXD9, HSD11B1L, HSD3B7, HSPA1A, HSPA1B, HSPA2, HSPB6, HUS1B, HYPK, ID1, IER2, IER3, IER5, IER5L, IFI30, IL11, IL12A, IL23A, ING1, INO80C, INSM2, IRF2BPL, IRS2, IRX5, ISLR2, ISOC1, IST1, ITPRIP, JAG1, JUN, JUNB, JUND, KANSL1, KAT2A, KBTBD6, KBTBD8, KCNE4, KCTD6, KDM3A, KHDRBS3, KIAA2013, KIF1B, KIRREL3, KITLG, KLF11, KLF16, KLF4, KLF6, KLHL11, KLHL15, KMT5B, KRT10, KTI12, LACTB, LAGE3, LBH, LCN2, LCOR, LENG8, LGR4, LHX9, LRFN4, LRIG1, LUC7L3, LUZP1, LYSMD2, MAB21L1, MACIR, MAFA, MAFB, MAFF, MAFG, MAGED1, MAGEE1, MAGEH1, MAGI3, MAP1LC3B2, MAP3K21, MAPRE1, MARCKS, MATN4, MATR3, MC4R, MCPH1, MED26, MESP1, METRNL, MEX3B, MICAL3, MID1IP1, MISP3, MKNK2, MKRN2, MMP9, MOAP1, MOGAT1, MORF4L1, MRPL34, MRPL41, MRPL44, MRPS24, MSH4, MSL2, MSX2, MT1X, MTARC1, MTMR3, MXD1, MYLIP, NAF1, NAP1L2, NAP1L3, NAT16, NBPF1, NCBP2AS2, NDST2, NECAP1, NEUROG2, NFIA, NFIL3, NFKBIA, NFKBIZ, NFYA, NHLH2, NKX2-2, NKX2-3, NKX2-4, NKX2-5, NMB, NME2, NNAT, NOPCHAP1, NPW, NR1D1, NR2F2, NR4A2, NRARP, NRIP3, NSMCE3, NT5DC3, NUAK2, NUDT10, NUDT11, NUDT4, NXF1, NXPH4, ODC1, OMP, OR4F15, OR51I1, OSER1, OSR2, OTUD1, OTUD3, OTULIN, OTX1, OXCT2, P2RY11, PANX1, PAPOLB, PBDC1, PCNA, PDE4D, PDP1, PDXP, PELI1, PELO, PER1, PEX39, PGAP1, PHLDA1, PHLDA2, PIF1, PIP4P2, PITX2, PLAU, PLEKHF2, PLEKHO2, PMAIP1, PNMA1, PNMA6A, PNRC1, POFUT4, POLR2A, POMGNT2, POP7, POTEF, POU3F1, PPIF, PPM1A, PPM1D, PPP1R13B, PPP1R2, PPP1R2B, PRAC1, PRDM12, PRDM2, PRKAB2, PRPF18, PRPH, PRRG2, PRSS27, PRSS53, PSMA1, PSPC1, PTGER2, PTGER4, PTGS2, PTPN6, PTX3, RAB11FIP1, RAB11FIP5, RAB30, RAB33B, RALY, RAMACL, RASD1, RASGEF1B, RASL11A, RBM12, RBM14, RBM15, RBM24, RBM33, RCL1, RCOR2, RGS16, RGS2, RGS3, RHBDL1, RHEBL1, RHOB, RHOV, RND3, RNF103-CHMP3, RNF113A, RNF122, RNF139, RNF19B, RNF224, RNF227, RPA4, RPL21, RRAGB, RTL5, RYBP, S100Z, S1PR1, SAMD5, SBDS, SBSN, SCAF8, SCML1, SCO2, SDC2, SEMA7A, SERTAD1, SERTAD3, SESN2, SFN, SGK1, SGTB, SIX2, SLC10A3, SLC16A1, SLC2A3, SLC30A1, SLC30A3, SLC35E4, SLC38A5, SLC39A1, SLC39A2, SLC61A1, SLC6A12, SLC9A9, SLK, SMAD7, SMOX, SNAI1, SNAPC2, SNX18, SOCS1, SOCS3, SOCS5, SOCS6, SOD2, SOWAHC, SOX13, SOX18, SOX2, SOX4, SOX9, SP6, SPATA1, SPEF1, SPHK1, SPIN3, SPIN4, SPNS1, SPRR2D, SPRY2, SPTY2D1, SRGN, SRPK3, SRRT, SRSF2, SRSF5, STARD4, SUGT1, SUMO4, SYNGR3, TAC1, TAF5L, TAF9, TBCC, TBX3, TCHH, TENT5A, TERF2IP, TEX14, TGIF1, THAP11, THBD, TICAM2, TIGD3, TIMM23B, TLE1, TLE3, TLE4, TLNRD1, TMEM100, TMEM107, TMEM131L, TMEM158, TMEM185A, TMEM201, TMEM65, TMEM88, TMPPE, TMSB10, TMSB15B, TNFSF9, TOPORS, TP53INP2, TP53TG3D, TP53TG5, TRAPPC5, TRIAP1, TRIB1, TRIM28, TRIM36, TRIM59, TSC22D1, TSC22D2, TSC22D3, TSLP, TSPAN13, TSPYL2, TSSK6, TSTD1, TTN, TTPA, TUBA1A, TUBB2A, TUBB4B, TUBB8, TUFT1, TUSC1, TVP23C, TXNIP, TYW1B, UBE2D1, UBE2L5, UBE2Q2, UBE2V1, UQCC4, USP21, USP31, VAMP2, VASN, VGF, VMO1, WDPCP, WDR47, WDR74, WTAP, XIRP1, XKR6, ZAR1L, ZBTB10, ZBTB17, ZBTB18, ZBTB34, ZC3H12A, ZCCHC3, ZFP36L1, ZFP36L2, ZFTA, ZHX1-C8orf76, ZIC2, ZMAT3, ZNF184, ZNF211, ZNF235, ZNF263, ZNF296, ZNF365, ZNF503, ZNF529, ZNF540, ZNF580, ZNF587B, ZNF622, ZNF668, ZNF703, ZNF768, ZNF831, ZXDB

Column: 41467_2022_34179_MOESM7_ESM.xlsx-Supplementary_Fig_3c-Unnamed_1
Genes (5): FOS, FOSB, GADD45B, JUNB, PTGS2

Column: 41467_2022_34179_MOESM7_ESM.xlsx-Supplementary_Fig_3d-Unnamed_1
Genes (7): ATM, FOS, GADD45B, JUN, JUNB, PTGS2, XRCC2

Column: 41467_2022_34179_MOESM7_ESM.xlsx-Supplementary_Fig_3e-Unnamed_1
Genes (7): ATM, FOS, FOSB, GADD45B, JUNB, PTGS2, XRCC2

Column: 41467_2022_34179_MOESM6_ESM.xlsx-Feuil1-Supplementary_Table_1_Sequences_of_gene-specific_primers_for_qRT-PCR_used_in_this_study
Caption: both ACTB and GAPDH. Primer sequences for qPCR analysis are provided in Supplementary Table **S1**  Supplementary Table
Genes (13): ACTB, ATM, BRCA1, CHEK1, FOS, FOSB, GADD45B, GAPDH, JUN, JUNB, PTGS2, RAD51, XRCC2

Column: 41467_2022_34179_MOESM3_ESM.xlsx-BioID-Unnamed_1
Caption: To characterize the global proximity partners of ERK**1**  Supplementary Data 1
Genes (1879): AAAS, AAK1, AAR2, AASDHPPT, ABCB10, ABCB7, ABCD3, ABCF1, ABCF2, ABCF3, ACACA, ACACB, ACAT1, ACBD3, ACIN1, ACLY, ACOT7, ACOT9, ACSL3, ACTA1, ACTA2, ACTB, ACTBL2, ACTN4, ACTR1A, ACTR1B, ACTR2, ADAM7, ADAMTS9, ADAR, ADD1, ADD2, ADD3, ADNP, AFDN, AFF4, AFG3L2, AGFG1, AGK, AHCTF1, AHCYL1, AHNAK, AHSA1, AHSG, AIF1L, AIFM1, AIMP1, AIMP2, AK3, AKAP1, AKAP12, AKAP13, AKAP8, ALDH18A1, ANAPC1, ANAPC4, ANAPC5, ANK3, ANKFY1, ANKHD1-EIF4EBP3, ANKRD12, ANKRD17, ANKRD28, ANKS1A, ANLN, ANP32E, ANXA2, AP2A1, AP2A2, AP2B1, AP2M1, AP3B1, AP3D1, AP3M1, AP3S1, APBB1, APC, ARCN1, ARF1, ARF4, ARF5, ARFGAP1, ARFGEF2, ARFIP1, ARFIP2, ARHGAP1, ARHGAP21, ARHGAP35, ARHGDIA, ARHGEF12, ARHGEF2, ARID1A, ARID1B, ARID2, ARID3A, ARID3B, ARID4B, ARMC6, ARNT, ARPIN-AP3S2, ASCC1, ASCC3, ASH2L, ASNS, ATAD3A, ATAD5, ATF7IP, ATG2B, ATG9A, ATM, ATP13A1, ATP1A1, ATP2A2, ATP2B1, ATP5F1A, ATP5F1B, ATP5F1C, ATP5MF-PTCD1, ATP5MG, ATP5PB, ATP5PO, ATP6V1A, ATP6V1C1, ATP6V1H, ATRX, ATXN10, ATXN2, ATXN2L, AURKB, BABAM1, BACC1, BAG2, BAG3, BAIAP2L1, BAP1, BASP1, BAZ1A, BAZ1B, BAZ2A, BCAS2, BCAS3, BCLAF1, BCOR, BCORL1, BCR, BICRA, BIRC6, BIVM-ERCC5, BLTP3B, BLVRA, BMS1, BOD1L1, BOP1, BPTF, BRAP, BRCA1, BRD2, BRD4, BRIP1, BRIX1, BTAF1, BTF3, BUB1B, BUB3, BUD13, BYSL, C11orf58, C1QBP, C1orf52, CAAP1, CABIN1, CACTIN, CACYBP, CAD, CALD1, CALM2, CAMSAP1, CAMSAP2, CAND1, CAP1, CAPN1, CAPZA1, CAPZB, CARMIL2, CAST, CBL, CBLB, CBLL1, CBR1, CBX1, CBX3, CC2D1A, CCAR1, CCAR2, CCDC12, CCDC124, CCDC22, CCDC43, CCDC47, CCDC6, CCDC85C, CCNK, CCNT1, CCT2, CCT3, CCT4, CCT5, CCT6A, CCT7, CCT8, CD163, CD2AP, CD2BP2, CDC16, CDC20, CDC23, CDC27, CDC37, CDC40, CDC5L, CDC73, CDCA5, CDIPT, CDK1, CDK11A, CDK12, CDK13, CDK16, CDK2, CDK7, CDK9, CDKN2A, CDKN2AIP, CDV3, CDYL, CEBPZ, CELF1, CENPC, CENPV, CEP170, CEP43, CEP44, CEP55, CFAP44, CFDP1, CFL1, CFL2, CGN, CHAF1A, CHAF1B, CHAMP1, CHD3, CHD4, CHD6, CHD7, CHD8, CHERP, CHMP2B, CHMP4B, CHMP5, CHORDC1, CHTF18, CIAPIN1, CIP2A, CIZ1, CKAP2, CKAP4, CKAP5, CLASP2, CLCC1, CLCN7, CLIC1, CLIC4, CLINT1, CLPB, CLPP, CLPTM1, CLPTM1L, CLTC, CMTR1, CNIH4, CNN3, CNOT1, CNOT12, CNOT3, COBLL1, COIL, COL1A1, COLGALT1, COPA, COPB1, COPG1, COPG2, COPS2, COPS3, COPS4, COPS8, COQ8A, CORO1A, CORO1B, CORO1C, CPSF1, CPSF2, CPSF3, CPSF4, CPSF6, CPSF7, CPVL, CRACD, CREBBP, CRK, CRKL, CRNKL1, CRTC2, CS, CSDE1, CSE1L, CSNK1A1, CSNK2A1, CSNK2B, CSTF2, CSTF2T, CSTF3, CTBP2, CTCF, CTDP1, CTNNB1, CTNND1, CTPS1, CTR9, CTTN, CUL1, CUL2, CUL3, CUL4B, CUL5, CUX1, CWC15, CWC22, CYFIP2, CYLD, CYP7B1, DAB2, DACH1, DARS1, DBN1, DBNL, DCAF13, DCP1A, DCTN1, DCTN2, DDB1, DDOST, DDX1, DDX10, DDX17, DDX18, DDX19A, DDX19B, DDX20, DDX21, DDX23, DDX24, DDX27, DDX39A, DDX39B, DDX3X, DDX41, DDX42, DDX46, DDX47, DDX49, DDX5, DDX50, DDX51, DDX52, DDX54, DDX56, DDX6, DENND4C, DGCR8, DHFR, DHPS, DHRS7B, DHX15, DHX16, DHX29, DHX30, DHX8, DHX9, DIAPH1, DIAPH2, DICER1, DIDO1, DIMT1, DIP2B, DIS3, DKC1, DLAT, DLD, DLGAP5, DMAP1, DMXL2, DNAAF5, DNAJA1, DNAJA2, DNAJA3, DNAJB1, DNAJC7, DNAJC8, DNHD1, DNM1L, DNM2, DNMT1, DNTTIP2, DOCK7, DOT1L, DPM1, DPYSL2, DPYSL3, DPYSL4, DPYSL5, DRG1, DRG2, DSG2, DSP, DSTYK, DTYMK, DVL2, DVL3, DYNC1H1, DYNC1I2, DYNC1LI1, DYNLL2, EBP, ECHDC1, ECPAS, EDC4, EDF1, EED, EEF1A1, EEF1B2, EEF1D, EEF1G, EEF2, EEFSEC, EFHD2, EFTUD2, EGLN1, EHBP1, EHMT1, EHMT2, EIF2A, EIF2AK2, EIF2B1, EIF2B2, EIF2S1, EIF2S2, EIF2S3, EIF3A, EIF3B, EIF3C, EIF3CL, EIF3D, EIF3E, EIF3F, EIF3G, EIF3H, EIF3I, EIF3L, EIF3M, EIF4A1, EIF4A3, EIF4B, EIF4E, EIF4E2, EIF4ENIF1, EIF4G1, EIF4G2, EIF4G3, EIF4H, EIF5, EIF5A, EIF5B, ELAVL1, ELF1, ELF2, ELOA, ELOC, ELP1, EMC1, EMD, EML4, EMSY, ENAH, ENO1, ENSA, ENTR1, EP300, EP400, EPB41, EPB41L2, EPB41L3, EPRS1, EPS15, EPS15L1, ERBIN, ERC1, ERCC6L, ERLIN1, ERLIN2, ESF1, ESS2, ESYT1, ESYT2, ETF1, ETFA, ETFB, EXOC3, EXOC4, EXOSC10, EXOSC2, EXOSC4, EXOSC7, EYA3, EZR, FAF2, FAM114A2, FAM120A, FAM50A, FAM91A1, FANCD2, FAR1, FARSA, FARSB, FASN, FASTKD2, FASTKD4, FBL, FBXO30, FCHO2, FEN1, FHL1, FHOD1, FIP1L1, FKBP15, FKBP3, FKBP4, FLII, FLNA, FLNB, FLYWCH2, FNBP4, FOXK1, FRMD6, FRS2, FTSJ3, FUBP1, FUBP3, FUS, FXR1, FXR2, G3BP1, G3BP2, GAB1, GANAB, GAPDH, GAPVD1, GART, GATAD2A, GATAD2B, GCN1, GEMIN4, GEMIN5, GFPT1, GIGYF2, GIPC1, GIT1, GLS, GLYR1, GMPS, GNA11, GNAS, GNL2, GNL3, GNL3L, GOLGA3, GOLGA5, GOLGB1, GOPC, GPATCH1, GPATCH11, GPATCH4, GPATCH8, GPHN, GPKOW, GRPEL1, GSPT1, GSTO1, GTF2A1, GTF2A2, GTF2E1, GTF2E2, GTF2F1, GTF2F2, GTF2H1, GTF2I, GTF3C1, GTF3C2, GTF3C3, GTF3C4, GTF3C5, GTPBP1, GTPBP4, GZF1, H1-2, H2AC19, H2AC8, H2AX, H2AZ1, H2BC3, H2BC5, H3C7, H4C11, HACD3, HADHB, HAT1, HAUS5, HAUS6, HBS1L, HCFC1, HDAC1, HDAC2, HDDC2, HDGF, HDGFL2, HDLBP, HEATR1, HEATR6, HECTD1, HELLS, HELZ, HEXIM1, HIRA, HK1, HLA-A, HLCS, HLTF, HM13, HMG20A, HMGXB4, HNRNPA0, HNRNPA1, HNRNPA2B1, HNRNPA3, HNRNPAB, HNRNPC, HNRNPD, HNRNPDL, HNRNPF, HNRNPH1, HNRNPH3, HNRNPK, HNRNPL, HNRNPM, HNRNPR, HNRNPU, HNRNPUL1, HP1BP3, HRNR, HSD17B10, HSD17B12, HSD17B4, HSDL2, HSP90AA1, HSP90AB1, HSP90B1, HSPA1B, HSPA1L, HSPA4, HSPA5, HSPA8, HSPA9, HSPD1, HSPG2, HSPH1, HTATSF1, HTT, HUWE1, HYOU1, IARS1, ICE1, ICE2, IDH1, IFI16, IFIT5, IFRD1, IFT74, IGBP1, IGF2BP1, IGF2BP2, IGF2BP3, IGF2R, IK, ILF2, ILF3, ILKAP, IMMT, INCENP, INF2, INPP5F, INPPL1, INTS12, INTS13, INTS3, INTS4, IPO11, IPO4, IPO5, IPO7, IPO9, IQGAP1, IRAK1, IRF2BP1, IRF2BP2, IRS2, IRS4, ITPR2, ITSN1, JMJD1C, JMY, JPT1, JPT2, JUN, JUP, KCTD12, KDM1A, KDM2A, KDM3A, KDM3B, KHDRBS1, KHSRP, KIAA1143, KIF11, KIF1B, KIF20A, KIF20B, KIF21A, KIF22, KIF23, KIF2A, KIF2C, KIF4A, KIF5B, KIF5C, KIFC1, KLC1, KLC2, KLC3, KMT2A, KMT2B, KMT2D, KNOP1, KNTC1, KPNA1, KPNA2, KPNA3, KPNA6, KPNB1, KRI1, KRT1, KRT10, KRT14, KRT2, KRT5, KRT6B, KRT9, KRTCAP2, KTN1, L3MBTL3, LAGE3, LAMA3, LARP1, LARP4, LARP7, LARS1, LAS1L, LBR, LDB1, LDHA, LDHB, LEMD3, LEO1, LIG3, LIMA1, LIMD1, LIN54, LMNA, LMNB1, LMNB2, LMO7, LONP1, LPCAT1, LPP, LRBA, LRP1, LRPPRC, LRRC40, LRRC41, LRRFIP1, LRWD1, LSM12, LTN1, LTV1, LUC7L3, LUZP1, LYPLA2, LZIC, MACF1, MACROH2A1, MACROH2A2, MAGED2, MAP1B, MAP1S, MAP2K1, MAP2K2, MAP3K7, MAP4, MAP4K4, MAP4K5, MAP7D3, MAPK3, MAPRE1, MAPRE2, MAPT, MARCKS, MARK2, MARK3, MASTL, MAT2A, MATR3, MAVS, MAX, MBD3, MCCC1, MCCC2, MCM2, MCM3, MCM4, MCM5, MCM6, MCM7, MCMBP, MCRIP1, MDC1, MECP2, MED1, MED11, MED12, MED17, MED20, MEF2D, MEN1, MEPCE, MFAP1, MGA, MICALL1, MIDEAS, MKI67, MLH1, MLLT1, MLLT6, MLX, MMS19, MOB4, MON2, MORC2, MPC2, MPDU1, MPHOSPH10, MPRIP, MRE11, MRPL14, MRPL16, MRPS2, MRPS22, MRPS25, MRPS27, MRPS34, MRTFB, MRTO4, MSH2, MSH6, MSN, MSTO1, MTA1, MTA2, MTDH, MTHFD1, MTHFD1L, MTPAP, MTREX, MUS81, MYBBP1A, MYCBP2, MYH10, MYH11, MYH9, MYL6, MYO1C, MYO1D, MYO6, N4BP1, NAA10, NAA15, NAA30, NAA50, NACA, NAMPT, NAP1L1, NAP1L4, NARS1, NASP, NAT10, NAV1, NBN, NCAPD2, NCAPG, NCAPH, NCBP1, NCBP3, NCK1, NCKAP1, NCLN, NCOA2, NCOA6, NCOR1, NCOR2, NDC1, NDRG1, NDUFA10, NDUFA13, NDUFS1, NDUFS6, NDUFV1, NEK1, NEK9, NELFA, NELFE, NES, NFATC1, NFIA, NFRKB, NGDN, NIPBL, NKAP, NKRF, NMD3, NME1, NME1-NME2, NNT, NOC2L, NOC3L, NOC4L, NOL10, NOL11, NOL6, NOL8, NOL9, NOLC1, NONO, NOP14, NOP2, NOP56, NOP58, NPAP1, NPEPL1, NPEPPS, NPM1, NR3C1, NRBP1, NSD1, NSD3, NSF, NSFL1C, NSRP1, NSUN2, NUCKS1, NUCLEOLIN, NUDC, NUDCD1, NUDT21, NUFIP2, NUMA1, NUMB, NUP107, NUP133, NUP153, NUP155, NUP160, NUP188, NUP205, NUP214, NUP37, NUP50, NUP54, NUP58, NUP62, NUP85, NUP88, NUP93, NUP98, NVL, NXF1, OAS3, OAT, OCRL, OFD1, OGA, OGFR, ORC2, ORC3, OSBPL11, OTUB1, OTUD4, OXA1L, OXSR1, PA2G4, PABPC1, PABPC4, PAF1, PAICS, PAIP1, PAK2, PAK4, PALD1, PALM2AKAP2, PAPOLA, PARD3, PARP1, PAXBP1, PC, PCBP1, PCBP2, PCCA, PCCB, PCF11, PCID2, PCM1, PCMT1, PCNP, PCNT, PCYT1A, PDAP1, PDCD11, PDCD4, PDCD5, PDCD6, PDCD6IP, PDHA1, PDHB, PDIA3, PDIA6, PDLIM1, PDLIM3, PDLIM5, PDS5A, PDS5B, PEA15, PEAK1, PELP1, PES1, PEX14, PEX19, PEX5, PFDN2, PFKL, PFKM, PFKP, PFN1, PGAM1, PGAM5, PGRMC2, PHACTR4, PHAX, PHB1, PHB2, PHF14, PHF3, PHF6, PHGDH, PHIP, PHRF1, PI4KB, PICALM, PIH1D1, PIP4K2C, PKM, PKN2, PLAA, PLEC, PLEKHA5, PLIN3, PLK1, PLOD1, PLRG1, PLS1, PLS3, PML, PMS2, PNISR, PNN, PNO1, POGZ, POLA1, POLA2, POLD1, POLD3, POLDIP3, POLR1C, POLR2A, POLR2B, POLR2E, POLR2H, POLR2M, POLR3B, POLRMT, POM121C, POP1, PPAN-P2RY11, PPFIA1, PPHLN1, PPIB, PPIH, PPIL1, PPIL2, PPIL3, PPIL4, PPM1F, PPM1G, PPME1, PPP1CA, PPP1CB, PPP1CC, PPP1R10, PPP1R12A, PPP1R18, PPP1R2, PPP1R9B, PPP3CA, PPP4C, PPP4R2, PPP4R3A, PPP4R3B, PPP6C, PPP6R1, PPP6R3, PPWD1, PRCC, PRDM2, PRDX1, PRDX2, PRDX4, PRDX6, PRIM2, PRKACB, PRKAG1, PRKAR2A, PRKDC, PRMT1, PRP4K, PRPF18, PRPF19, PRPF3, PRPF31, PRPF38A, PRPF4, PRPF40A, PRPF6, PRPF8, PRPS1L1, PRR12, PRRC2A, PRRC2B, PRRC2C, PRUNE1, PSIP1, PSMA7, PSMB5, PSMC1, PSMC2, PSMC3, PSMC4, PSMC5, PSMC6, PSMD1, PSMD11, PSMD12, PSMD13, PSMD14, PSMD2, PSMD3, PSMD4, PSMD6, PSME3, PSME3IP1, PSPC1, PTBP1, PTBP3, PTPN11, PTPN13, PTPN23, PUF60, PUM3, PUS1, PWP2, PYCR1, PYCR2, PYCR3, PYM1, QARS1, RAB10, RAB11FIP5, RAB13, RAB21, RAB3GAP1, RAB3GAP2, RAB6A, RAB8B, RABEP1, RABGAP1, RABL6, RACGAP1, RACK1, RAD21, RAD50, RADX, RAE1, RAI1, RAI14, RALBP1, RALGAPB, RALY, RAN, RANBP1, RANBP2, RANBP3, RANGAP1, RAPGEF6, RAPH1, RARS1, RAVER1, RBBP4, RBBP6, RBBP7, RBM10, RBM12, RBM12B, RBM14, RBM15, RBM17, RBM20, RBM22, RBM25, RBM26, RBM27, RBM28, RBM33, RBM39, RBM6, RBMX, RCC1, RCC2, RCL1, RCOR1, RDH11, RDX, REPIN1, REPS1, REV3L, REXO4, RFC1, RFC2, RFC3, RFC4, RFC5, RFX5, RFX7, RICTOR, RIF1, RING1, RIOK1, RNASEH2C, RNF169, RNF2, RNF214, RNF40, RNGTT, RNPS1, ROCK2, RPA1, RPA2, RPA3, RPAP3, RPL10, RPL10A, RPL11, RPL12, RPL13, RPL13A, RPL14, RPL15, RPL17, RPL18, RPL18A, RPL19, RPL21, RPL22, RPL23, RPL23A, RPL24, RPL26, RPL26L1, RPL27, RPL27A, RPL28, RPL29, RPL3, RPL31, RPL32, RPL34, RPL35, RPL35A, RPL37A, RPL38, RPL4, RPL5, RPL6, RPL7, RPL7A, RPL7L1, RPL8, RPL9, RPLP0, RPLP2, RPN1, RPN2, RPP30, RPRD1B, RPRD2, RPS11, RPS12, RPS13, RPS14, RPS15A, RPS16, RPS2, RPS20, RPS23, RPS24, RPS26, RPS27, RPS3, RPS3A, RPS4X, RPS4Y1, RPS6, RPS6KA1, RPS6KA3, RPS6KA5, RPS7, RPS8, RPS9, RPUSD2, RRBP1, RREB1, RRM1, RRM2, RRP12, RRP15, RRP1B, RRP7A, RRP9, RSBN1, RSBN1L, RSF1, RSL1D1, RTCB, RTF1, RTN4, RTRAF, RUVBL1, RUVBL2, S100A8, S100A9, SAE1, SAFB, SAFB2, SAMHD1, SAP130, SAP30BP, SART1, SART3, SASH1, SASS6, SBNO1, SBNO2, SBSN, SCAF1, SCAF4, SCAMP3, SCFD1, SCML2, SCRIB, SCYL1, SCYL2, SEC13, SEC16A, SEC22B, SEC23A, SEC23IP, SEC24B, SEC24C, SEC31A, SEC61A1, SEC63, SENP3, SEPTIN11, SEPTIN2, SEPTIN6, SEPTIN7, SEPTIN8, SEPTIN9, SERBP1, SERPINH1, SET, SETD1A, SETD2, SETX, SF1, SF3A1, SF3A2, SF3A3, SF3B1, SF3B2, SF3B3, SF3B4, SF3B5, SF3B6, SFPQ, SFSWAP, SFXN1, SGPP1, SH3D19, SH3GL1, SH3PXD2B, SHC1, SHTN1, SIN3A, SIN3B, SKA3, SKIC3, SLAIN2, SLC12A2, SLC16A1, SLC1A5, SLC25A1, SLC25A11, SLC25A13, SLC25A24, SLC25A3, SLC25A4, SLC25A5, SLC25A6, SLC2A1, SLC38A2, SLC39A9, SLC3A2, SLC4A1AP, SLC7A5, SLFN11, SLK, SLU7, SLX4, SLX9, SMAP1, SMARCA1, SMARCA4, SMARCA5, SMARCAD1, SMARCB1, SMARCC1, SMARCC2, SMARCD2, SMARCE1, SMC1A, SMC2, SMC3, SMC4, SMCHD1, SMCR8, SMG1, SMIM14, SMN2, SNAP23, SNAP29, SND1, SNRNP200, SNRNP40, SNRNP70, SNRPA, SNRPA1, SNRPD1, SNRPD2, SNRPF, SNRPG, SNRPN, SNU13, SNW1, SNX1, SNX2, SNX30, SNX4, SNX9, SOAT1, SON, SORBS1, SORCS2, SOS1, SOWAHC, SPAG5, SPAG7, SPAG9, SPART, SPEN, SPG11, SPNS1, SPTAN1, SPTBN1, SRCAP, SREK1, SRFBP1, SRM, SRP68, SRP72, SRPK2, SRPRA, SRPRB, SRRM1, SRRM2, SRRT, SRSF1, SRSF11, SRSF3, SRSF6, SRSF7, SSB, SSR4, SSRP1, ST7, STAG2, STAT1, STAT3, STAU1, STEEP1, STIM1, STIM2, STIP1, STK38, STMN1, STOML2, STRAP, STRBP, STRN, STRN3, STRN4, STT3A, STT3B, STX5, STXBP5, SUCLA2, SUGP1, SUGP2, SUGT1, SUMO1, SUMO3, SUPT16H, SUPT5H, SUPT6H, SURF4, SURF6, SVIL, SYAP1, SYF2, SYMPK, SYNCRIP, SYNE1, SYNE2, SYNJ2, SYNRG, TAB1, TAB2, TACC1, TACC3, TAF1, TAF15, TAF4, TAF5, TAF6, TAF7, TAF9B, TAGLN2, TAOK3, TARDBP, TARS1, TASOR, TBC1D10B, TBC1D15, TBC1D4, TBC1D5, TBC1D8B, TBCE, TBL3, TCERG1, TCF20, TCOF1, TCP1, TECR, TES, TEX10, TFAP2A, TFG, TFIP11, THOC2, THOC6, THRAP3, TIMM50, TIMP2, TIPRL, TJP1, TJP2, TLE1, TLE3, TLK1, TLK2, TLN1, TM9SF3, TMED10, TMED5, TMEM17, TMEM263, TMEM33, TMEM41B, TMOD3, TMPO, TNIP1, TNPO1, TNPO3, TNRC6A, TNRC6B, TOMM22, TOMM40, TOP1, TOP2A, TOP2B, TOR1AIP1, TOR1AIP2, TOX4, TP53, TP53BP1, TP53BP2, TPD52, TPD52L2, TPM3, TPR, TPX2, TRAP1, TRIM24, TRIM25, TRIM28, TRIM33, TRIO, TRIP10, TRIP12, TRIP13, TRIP4, TRIP6, TRIR, TRMT10C, TRMT1L, TRPS1, TSC1, TSC22D4, TSFM, TSN, TSNAX, TSR1, TTC28, TTK, TTLL12, TTN, TUBB, TUBB2A, TUBB2B, TUBB4B, TUBB6, TUBG1, TUBGCP2, TUBGCP3, TUFM, TXNL1, TYMS, U2AF1, U2AF2, U2SURP, UBA1, UBA2, UBAP2, UBAP2L, UBB, UBE2D3, UBE2E2, UBE2I, UBE2M, UBE2N, UBE2O, UBE2S, UBFD1, UBLCP1, UBR4, UBR5, UBTF, UBXN7, UFD1, UFL1, UGDH, UHRF1, UIMC1, UNC45A, UNG, UPF1, UQCRC2, UQCRFS1, USF2, USO1, USP10, USP14, USP15, USP39, USP7, USP9X, UTP14A, UTP15, UTP18, UTP3, UTP4, UTP6, UTRN, VAMP2, VAPA, VAPB, VARS1, VBP1, VCPIP1, VDAC1, VDAC2, VDAC3, VIM, VIRMA, VMP1, VPS13B, VPS26A, VPS35, VPS50, VPS72, VRK1, VWA8, WAC, WAPL, WARS1, WASHC2A, WASHC2C, WASL, WBP11, WDCP, WDHD1, WDR11, WDR3, WDR33, WDR36, WDR43, WDR44, WDR5, WDR6, WDR62, WDR70, WDR75, WDR77, WDR82, WIPF2, WIPI2, WIZ, WNK1, WRNIP1, XAB2, XDH, XPO1, XPO5, XPOT, XRCC1, XRCC5, XRCC6, XRN1, XRN2, YARS1, YBX1, YEATS2, YJU2, YLPM1, YTHDC1, YTHDC2, YTHDF1, YTHDF2, YWHAB, YWHAE, YWHAQ, YWHAZ, YY1, ZBTB10, ZBTB21, ZBTB33, ZBTB9, ZC3H11A, ZC3H14, ZC3H15, ZC3H18, ZC3H4, ZC3H7A, ZC3HAV1, ZC3HAV1L, ZC3HC1, ZCCHC8, ZEB1, ZEB2, ZFC3H1, ZFHX3, ZFP91, ZFR, ZFY, ZFYVE16, ZHX3, ZMAT2, ZMYM2, ZMYM3, ZMYM4, ZMYND8, ZNF148, ZNF207, ZNF217, ZNF280C, ZNF281, ZNF318, ZNF326, ZNF362, ZNF384, ZNF423, ZNF451, ZNF469, ZNF512, ZNF592, ZNF598, ZNF609, ZNF622, ZNF629, ZNF638, ZNF687, ZNF771, ZRANB2, ZYX
